Gene lists read by software from the paper's tables and supplementary files (Rummagene). Names were converted to human gene symbols, whatever the organism studied; row order is not kept.

Genes (33): AIM2, CASP1, CASP3, CASP4, CASP5, CASP6, CASP8, CASP9, ELANE, GPX4, GSDMA, GSDMB, GSDMC, GSDMD, GSDME, IL18, IL1B, IL6, NLRC4, NLRP1, NLRP2, NLRP3, NLRP6, NLRP7, NOD1, NOD2, PJVK, PLCG1, PRKACA, PYCARD, SCAF11, TIRAP, TNF
Column: 12967_2023_4513_MOESM1_ESM.docx-0-Genes
Caption: we obtained 33 candidate PRGs for subsequent analysis after removing the duplicates (Additional file **1**)  Additional file 1: Figure S1. GO/KEGG enrichment analysis of differntially expressed pyroptosis-related genes. Enriched GO terms in the BP (A), CC (B), MF (C) category, and KEGG pathway annotations (D). The right semicircle represents different functional categories, while the left semicircle consists of individual pyroptosis-related genes. Figure S2. Kaplan-Meier curves of the prognostic pyroptosis-related genes in the training cohort. The survival curves of AIM2 (A), CASP3 (B), GSDMA (C), GSDMC (D), GSDMD (E), IL18 (F), NLRP3 (G), and NOD2 (H). Table S1. List of 33 pyroptosis-related genes. Table S2. GO/KEGG functional enrichment of differntially expressed pyroptosis-related genes. Table S3 47 small molecular compounds were identified between low- and high-risk groups

Paper: PMC10636830
